Source: Rummagene, which extracts columns of genes from supplementary tables. Genes are given as human symbols even where the study used another organism, and not in the table's order.

Genes (32): USP22, NCF2, GNAI2, CENPS, KLHL5, GRSF1, PAIP1, GNG5, TNFAIP8, MAP3K7CL, RARG, TM9SF3, TGFBR3L, RALBP1, BCAT2, PNRC1, FHL3, ACTA2, ATPAF1, PDE10A, GOLM1, CMTM3, LMO4, GPC1, DDX10, FAM174C, OXCT1, DONSON, AHCYL1, CTDNEP1, MPHOSPH10, WTAP
Column: 42003_2023_5481_MOESM8_ESM.xlsx-Supplementary_Data_6-Unnamed_2
Caption: events in the miR-221, PDGF, and TGFβ samples, respectively (Fig. 3e and Supplementary Data **6**)  Supplementary Data 6

Paper: PMC10618188
